Paper: PMC4450877
Gene lists read by software from the paper's tables and supplementary files (Rummagene). Names were converted to human gene symbols, whatever the organism studied; row order is not kept.

Column: pone.0126466.s005.xlsx-Supp_T4__Primers-Supp_Table_4_List_of_primers_used_for_RT-PCR_and_ChIP_analyses
Caption: Westerns were performed as described [23]. For antibodies see **S4 Table**  Primers.(XLSX)  Click here for additional data file
Genes (73): IFI6 GBP4 IFI16 CIITA IL6 GBP3 PSME1 IFIT3 HLA-A HLA-DRA SAMD9L HLA-DPB1 HLA-DOA IDO1 HOXD10 TRIM22 CASP1 STAT1 HLA-DPA1 GBP1 CFB IFITM2 IFIT1 PITX2 UBD CXCL10 SMARCA2 HLA-F HLA-DOB GBP6 HLA-DQA2 IFIT1B IFIT2 CXCL11 OASL IRF9 DDX60 FAS TRIM56 HLA-C HLA-B HLA-DQB1 IFI27 TAP2 AIM2 HOXD13 HLA-DRB3 HLA-G KDR IFITM3 GBP5 MNDA CADM3 IFIT5 CXCR4 BMP7 CCL5 GBP7 PSMB9 GBP2 CXCL8 CXCL9 OAS1 TAP1 IFI44 IRF1 CD74 PYHIN1 SOCS1 IFITM1 HLA-E CCL2 HLA-DQA1
